Paper: PMC7925527
Gene lists read by software from the paper's tables and supplementary files (Rummagene). Names were converted to human gene symbols, whatever the organism studied; row order is not kept.

Column: 41467_2021_21559_MOESM4_ESM.xlsx-HTB9-Unnamed_0
Genes (5): EMX1, EPHA3, EPHA8, FANCF, VEGFA
